Paper: PMC13692714
Source: Rummagene, which extracts columns of genes from supplementary tables. Genes are given as human symbols even where the study used another organism, and not in the table's order.

Column: v1.xml-TABLE_2-Cytokine
Genes (10): IL10, IL13, IL15, IL17A, IL1B, IL31, IL4, IL5, IL6, IL9
